Paper: PMC8660088
Source: Rummagene, which extracts columns of genes from supplementary tables. Genes are given as human symbols even where the study used another organism, and not in the table's order.

Column: Table5.DOCX-0-Target
Caption: Click here for additional data file
Genes (221): CHRNB3, KCNH6, GRIN2C, KCNH2, ATIC, PTPN6, VLDLR, CXCR2, CHRNA4, ATP12A, VDR, SLC6A5, ARPP19, ADH1A, F3, GRIN1, GABRD, KIT, UGT1A8, OXER1, ABCC4, SYK, CD38, PPARG, LPAR4, REL, LPAR2, LDLR, LAP3, CYP4F2, RAD51, EPHA7, HSD11B2, UGT1A1, LPAR5, SI, S1PR2, CHRNB2, THRA, CSNK2A2, ACER2, STAT3, LPAR6, XPO1, SPHK1, SLC22A1, FDPS, CTSV, EPHA2, GABRA4, CD4, SHH, S1PR4, CERT1, SLC25A20, IL6ST, GPR174, SLC22A3, GLTP, UGT1A10, GNAO1, UGT1A5, SLC6A8, NDUFV1, ADH1B, SLC6A14, CLK1, GC, MT-ND1, ABCB11, S1PR5, ADH7, BCL2L2, GNAI3, NR1H2, PRKACA, CES3, CPT1B, NAT2, GBA2, CSNK2B, GNAI1, CD81, NOS3, UGT1A3, SLC22A8, RORA, UGCG, PARP1, PLB1, PTAFR, SREBF1, PGGT1B, HAO1, OPRL1, ASAH1, CYP11A1, EPHA8, SLC22A2, GRIN2B, UGT2B7, CES5A, ATP1A1, PLA2G2C, ST3GAL1, STAT1, KDM5A, DBI, HSPG2, P2RY10, SLC10A2, OPRM1, SLC10A1, FABP3, POLK, ANPEP, EBP, STAT2, AKT3, NDUFAB1, AKT2, NAE1, NAAA, SLC6A3, DNTT, ATG4B, FABP1, PLA2G10, DNM3, ADH1C, SPHK2, ALOXE3, PTGER2, STAT4, DNM1, SLC6A7, S1PR3, AHR, PAOX, RARB, LSS, GBA1, RORC, SERPINA6, HTR3B, PLA2G4A, THRB, PAFAH1B2, ALDH2, DAGLA, ENPP2, MPEG1, UGT1A6, FFAR4, TNKS, GPR34, GABRB2, SLC6A9, SGK1, TRPV1, GRIN2D, RHO, TRIM54, NR1H3, HMGCR, CYP17A1, POLM, AMY2A, PLA2G4C, RAD52, CALM1, UGT1A4, KCNH7, G6PD, MGLL, POLH, HPD, UGT1A9, NOD1, CYP27B1, ALPL, MSR1, ACLY, LPAR1, TNKS2, EPHX1, CDC45, DNM2, EPHB2, EPHB3, PLA2G4B, HTR2A, POLI, EPHB1, DPEP1, GRIN2A, MYB, EPHA1, TPH1, CES1, UGT1A7, GGPS1, ST3GAL2, PRKDC, CYP21A2, KARS1, NR1I3, HIF1A, CDC25B, FNTB, GABBR1, SREBF2, FNTA, GSTK1, LPAR3, DHCR7, EPHA6, EPHA5, EPHA4, LRP8, APP

Column: Table5.DOCX-0-Target_1
Caption: Click here for additional data file
Genes (230): CTSL, FEN1, MBNL1, TLR9, HSD11B1L, SLC16A3, CDK5R1, FGR, MT-CYB, MCHR1, KIF20B, SERPINE2, SENP6, RCE1, TRPM7, KCNA5, ARSD, SLC5A3, CHRNA3, PTGES, PTPN11, ADRA1D, GPR18, KLK7, CHRNA1, STS, MTTP, IL1B, GRM7, MAK, PTGER1, NCOA2, YES1, KCNA7, CAMK4, FAP, KRAS, GNG2, TRPM2, CSNK1A1L, NR3C1, PDE5A, LHCGR, AURKA, ARSH, HSD17B12, PLAA, TLR4, HDAC8, TCF4, CHRNA6, ADRA2A, LEMD3, MIF, DPP4, CDK18, ITGAL, BAD, ALDH1A3, KCNA10, TLR1, CELA1, CFTR, HRH1, KCNA6, ADRA1A, FBXO3, ACVRL1, MTNR1A, SERPINE1, MAN2B1, SENP7, GRM1, NR1I2, SLC37A4, ACVR2B, LTB4R2, PTPRF, ARSL, TRPA1, TRPM8, EDNRB, ICMT, MAN2C1, HSD11B1, SOAT1, MT-ND4, UQCR11, TUBB1, NQO1, MAP3K7, SLC5A5, KCNA4, CYP2D6, CDK4, NR4A2, IMPDH2, KCNA2, GRM5, TUBA1A, PTGER4, SLC5A4, TPPP, NR0B2, FRK, IKBKG, CHRNB4, PDK3, NFKB1, GABRG2, CDC42BPB, AKR1C3, SLC5A11, ADRA2C, PIP5K1C, MTNR1B, LDHB, LTB4R, CHRFAM7A, CYSLTR1, STK32A, PDPK1, FLT4, KCNA3, ACVR2A, CTSV, ESRRG, KDM4B, EP300, TUBA4A, MCL1, CHRNA7, LGALS4, CDK2, CLK4, GABRG1, TUBB3, CHRNA2, KDM4A, P2RX1, AKR1B15, HTR1A, CDK13, CYP2E1, SLC6A11, NR0B1, CDK6, GABRA3, CHRNA5, LGALS3, ADRA2B, TRHR, GPR84, CYP11B1, PPP3CA, TOP2B, SLC18A3, CYP27A1, EGLN1, GABRB3, HNF4A, RBBP9, B4GALT1, MAN2A1, ALDH1A2, TRPV2, ERBB4, SLC5A9, TXNRD1, NFE2L2, NAPSA, MBNL3, ERCC5, DPP7, PLA2G2E, CTSK, CDKL5, CTSS, FYN, L3MBTL1, ABCB4, SLC6A13, FBP1, KCNA1, EDNRA, MMP26, HTR1B, ARSF, CLK3, ALDH1B1, CYBA, PTPA, HTR5A, AKR1C4, TNFRSF1A, ADRA1B, MMP8, PDK4, VRK2, FOS, CLK2, FADS1, CDK3, NCOA1, ERBB3, KDM4C, NOS2, MBNL2, LEO1, LGALS9, LGALS8, GNB1, GLRA1, CTSD, FFAR1, SHC1, SIRT1, SLCO1B1, CDK15, MNAT1, REN, ERAP1, CYP11B2, HSPD1, SLC5A10, CYP2C19, AURKC, IMPDH1, L3MBTL3, UNG

Column: Table5.DOCX-0-Target_2
Caption: Click here for additional data file
Genes (233): PRKCB, PON1, CA2, CHRM4, SNCA, IL2, ATP5F1C, DAPK1, IL5, NT5E, SLC28A3, QDPR, FLT3, CYP2C9, CHRNG, BCL2, F2, ABCC3, GAA, AXL, ST3GAL3, OPRK1, PRKCQ, MMP9, ATP5F1A, CA7, ADORA2B, KAT2A, KDR, CA14, FGFR2, GUSB, KAT2B, BCHE, CBR1, ELAVL1, RDH8, CA12, ERN1, ALOX5, CBR3, TYR, FLT1, ESR2, CREB1, ALK, AKR1B10, REST, AKR1A1, PGD, AVPR2, NR3C2, ABCC1, HSD17B3, GLO1, ODC1, P4HB, SIGMAR1, PIK3R1, PIK3CG, MMP3, BACE2, CHRM2, PNLIP, GPBAR1, PTPN2, SRD5A1, HRH3, CNR2, MPO, ACHE, PIM1, POLL, AKR1B1, BRPF3, ALOX15B, ABCB1, FUT7, PRKCD, ESRRB, ARG1, MMP12, LPO, NMUR2, POLB, PTPRS, CA5B, CYP24A1, PGR, MMP27, EPHX2, ADORA2A, HSD17B2, CYP3A4, ESR1, TOP1, KLK2, DRD2, NPC1L1, LCTL, NEU1, CSNK2A1, AMY1B, ALOX15, PTPN1, MMP20, NR1H4, PGF, PYGL, CYP1A2, SLC16A7, CA3, CYP2C8, MAPT, NEK2, SLC6A2, EGFR, MMP13, SYN1, CXCR1, NRAS, ADORA1, SQLE, PRKCA, ALPI, MDH2, HSD17B1, ADORA3, PYGM, CHRM1, SRC, KCND3, SHBG, XDH, CES2, PTK2, CDK1, ACP1, CYP51A1, PKN1, SLC5A2, NOX4, CYP1A1, TLR2, MMP1, ST6GAL1, PRSS1, FAAH, PRKCG, BACE1, PRKCH, AMY1A, MET, CYP19A1, TERT, CA4, PREP, TAS2R31, KDM4E, MPG, BCL2L1, GPR35, PAM, MAOB, CISD1, SLC16A1, FGF1, AMY1C, EIF4A1, CHRM3, FASN, PLA2G5, MAOA, CYP1B1, ALOX12, MMP2, RELA, PTGS1, CA9, CSF1R, CHRNB1, AR, SLCO2B1, DYRK1A, HCK, CHRND, AKT1, HSD17B8, CRYZ, CCR4, PTGS2, PLA2G1B, VEGFA, PLCG1, SLC22A6, CA5A, CA1, ABCG2, MMP10, SLC5A1, SRD5A2, FUT4, VKORC1, NEK6, CA13, FGF2, PLA2G2A, CDC25C, GSK3B, CA6, KCNK2, ATP5F1B, NUAK1, CNR1, GRK6, APEX1, FGFR1, IGF1R, DRD3, AURKB, CHRM5, CDC25A, POLA1, TTR, DRD4, ESRRA, CAMK2B, TDP1, ABCC2, SLC6A4, OPRD1, ERBB2, TOP2A
